Source: Rummagene, which extracts columns of genes from supplementary tables. Genes are given as human symbols even where the study used another organism, and not in the table's order.

Genes (88): ANO7 ATOH1 ATOH8 AXIN2 B3GNT6 BEST3 CA8 CACNA2D2 CALML3 CBLIF CCDC60 CCL24 CD5 CLCA1 COL4A5 CRYM DEFA6 DKK4 DLL1 DPEP1 ELAPOR1 EPHB2 EPHB3 FAM222A FCGBP FGF20 FOXA3 FZD9 GALNT8 GUCA2A HEPACAM2 HES6 HTR3E IGFBP2 ITLN1 ITLN2 KIF19 KLK12 KLK15 KLK3 L1TD1 LRRC26 MB MISP3 MSI1 MYCL MYCN NCKAP5 NEURL1 NKX2-2 NPW OLFM4 OPRD1 PCSK1 PHGR1 PLA2G4D PLA2G4F PRSS2 PTCHD4 PTGDR2 RAB26 RASD1 RASD2 REG1A REG3A REP15 RETNLB SERPINA1 SERPINA11 SERPINA7 SH2D6 SH2D7 SHC2 SLC18A1 SLITRK6 SMAD9 SP5 SPINK1 SPINK4 TFF3 TOX TPSG1 UGT2B7 VWA5B2 WFDC2 WNK2 WNT4 ZG16
Column: DataSheet_1.docx-1-gene_name; DataSheet_1.docx-1-gene_id
Caption: adenoma, and colon carcinoma at the same time. Detailed patient information is shown in **Supplementary Table S1**  Click here for additional data file

Genes (90): AGT AGXT ALDH4A1 APCDD1 ATOH1 ATOH8 AXIN2 B3GNT6 B3GNT8 BEST3 C1orf53 CACNA2D2 CCL24 CLCA1 DACH1 DAPL1 DEFA5 DEFB1 DPEP1 ELAPOR1 EMID1 EPHB2 EPHB3 EPHX2 FAM222A FGF20 FOXA3 FZD9 GADD45G GAL3ST2 GJB1 GPR15LG GUCA2A H2AJ HACL2 HADH HEPACAM2 HES6 HUNK IGFBP2 ITLN1 ITLN2 KLK12 KLK15 KLK3 L1TD1 LGALS4 LRRC26 MB ME3 MISP3 MSI1 MYCL MYCN NCKAP5 NECTIN1 NEURL1 NOTUM NUDT14 OLFM4 PCSK1 PHPT1 PLA2G4F PMFBP1 PRSS2 PTGDR2 RASD2 REG3A REPIN1 RETNLB SELENBP1 SERPINA11 SERPINA7 SLC18A1 SLC2A8 SLC39A5 SMAGP SPINK1 SPINK4 TG TGM3 TSPEAR TTC38 UGT2A3 UGT2B7 VIL1 VWA5B2 WFDC2 WNK2 WNT4
Column: DataSheet_1.docx-2-gene_name; DataSheet_1.docx-2-gene_id
Caption: adenoma, and colon carcinoma at the same time. Detailed patient information is shown in **Supplementary Table S1**  Click here for additional data file

Paper: PMC9872005
